Gene lists read by software from the paper's tables and supplementary files (Rummagene). Names were converted to human gene symbols, whatever the organism studied; row order is not kept.

Genes (9): ACTB BRCA1 ERCC2 GAPDH PGK1 POLR2A PPIA RPLP0 RRM2
Column: 1471-2407-6-200.nxml--Gene_symbol
Caption: levels of the 5 putative and 7 commercial RGs (ACTB, β-actin; GAPDH, glyceraldehyde-3-phosphate dehydrogenase; PGK**1**)  Gene expression assaysBTF3 *ESD *HIST1H2BC *RPL30 *YAP1 *POLR2APPIAPGK1rRNA18SGAPDHACTBRPLP0BRCA1ERCC2RRM2

Paper: PMC1557528
